Source: Rummagene, which extracts columns of genes from supplementary tables. Genes are given as human symbols even where the study used another organism, and not in the table's order.

Genes (12): PTGDS, NPTX2, CLSTN3, C4A, CFB, VGF, IGFBP2, NRXN1, A1BG, NPTX1, NRCAM, CD14
Column: v1.xml-TABLE_3-Unnamed_3

Genes (13): A1BG, KLK6, PCSK1N, B2M, ENO2, ENPP2, CST3, GFAP, VGF, APOE, APOD, CHGA, OGN
Column: v1.xml-TABLE_3-Unnamed_7

Paper: PMC11959452
